Gene lists read by software from the paper's tables and supplementary files (Rummagene). Names were converted to human gene symbols, whatever the organism studied; row order is not kept.

Genes (6): GAPDH, OTC, OTP, PTEN, PTGS2, VEGFA
Column: nutrients-14-05366.pdf-0-Primer_Name

Paper: PMC9783915
